Gene lists read by software from the paper's tables and supplementary files (Rummagene). Names were converted to human gene symbols, whatever the organism studied; row order is not kept.

Genes (6): ABHD14A-ACY1 EARS2 EHMT2 ME3 NT5C3B PAICS
Column: 41598_2023_37981_MOESM5_ESM.xlsx-Sheet1-Unnamed_3
Caption: this term was observed in only the presence of cytokines., Pyrimidine metabolism (Supplementary Table **4**)  Supplementary Table 4

Genes (5): ADH5 CS CTPS1 DCK EHHADH
Column: 41598_2023_37981_MOESM5_ESM.xlsx-Sheet1-Unnamed_4
Caption: this term was observed in only the presence of cytokines., Pyrimidine metabolism (Supplementary Table **4**)  Supplementary Table 4

Genes (6): AK1 CS DCK DHODH ENO1 MECOM
Column: 41598_2023_37981_MOESM5_ESM.xlsx-Sheet1-Unnamed_5
Caption: this term was observed in only the presence of cytokines., Pyrimidine metabolism (Supplementary Table **4**)  Supplementary Table 4

Genes (7): AK1 AK2 DHODH DUT ENO1 EZH2 GOT2
Column: 41598_2023_37981_MOESM5_ESM.xlsx-Sheet1-Unnamed_6
Caption: this term was observed in only the presence of cytokines., Pyrimidine metabolism (Supplementary Table **4**)  Supplementary Table 4

Genes (7): AK1 AK2 ALDH1B1 DUT ENPP4 ESD PYCR2
Column: 41598_2023_37981_MOESM5_ESM.xlsx-Sheet1-Unnamed_7
Caption: this term was observed in only the presence of cytokines., Pyrimidine metabolism (Supplementary Table **4**)  Supplementary Table 4

Genes (7): AK2 EPRS1 GART GCSH NME7 PSAT1 SETD2
Column: 41598_2023_37981_MOESM5_ESM.xlsx-Sheet1-Unnamed_8
Caption: this term was observed in only the presence of cytokines., Pyrimidine metabolism (Supplementary Table **4**)  Supplementary Table 4

Genes (7): ALDH1B1 AMT GUCY1B1 HADH IDH2 NME4 NME7
Column: 41598_2023_37981_MOESM5_ESM.xlsx-Sheet1-Unnamed_9
Caption: this term was observed in only the presence of cytokines., Pyrimidine metabolism (Supplementary Table **4**)  Supplementary Table 4

Genes (7): CTPS2 GOT2 IMPDH2 KMT2A MTR NME7 QPRT
Column: 41598_2023_37981_MOESM5_ESM.xlsx-Sheet1-Unnamed_10
Caption: this term was observed in only the presence of cytokines., Pyrimidine metabolism (Supplementary Table **4**)  Supplementary Table 4

Genes (7): ALDH7A1 GPI GUSB IMPDH2 NME4 NT5M PFKM
Column: 41598_2023_37981_MOESM5_ESM.xlsx-Sheet1-Unnamed_11
Caption: this term was observed in only the presence of cytokines., Pyrimidine metabolism (Supplementary Table **4**)  Supplementary Table 4

Genes (7): AADAT ATIC CTPS2 NME7 PFKP PSAT1 RRM1
Column: 41598_2023_37981_MOESM5_ESM.xlsx-Sheet1-Unnamed_12
Caption: this term was observed in only the presence of cytokines., Pyrimidine metabolism (Supplementary Table **4**)  Supplementary Table 4

Genes (7): IDH2 NME1-NME2 NME4 NT5M PGK1 PLOD2 PSAT1
Column: 41598_2023_37981_MOESM5_ESM.xlsx-Sheet1-Unnamed_13
Caption: this term was observed in only the presence of cytokines., Pyrimidine metabolism (Supplementary Table **4**)  Supplementary Table 4

Genes (7): ALDH6A1 MPI PDE4D PRDM16 PRPS1 RRM1 TK1
Column: 41598_2023_37981_MOESM5_ESM.xlsx-Sheet1-Unnamed_14
Caption: this term was observed in only the presence of cytokines., Pyrimidine metabolism (Supplementary Table **4**)  Supplementary Table 4

Genes (7): NME1-NME2 NME4 PCCB PDE9A PRPS2 SETMAR UCK2
Column: 41598_2023_37981_MOESM5_ESM.xlsx-Sheet1-Unnamed_15
Caption: this term was observed in only the presence of cytokines., Pyrimidine metabolism (Supplementary Table **4**)  Supplementary Table 4

Genes (7): ALDH18A1 COQ3 PFAS PFKM SMYD3 TK1 UMPS
Column: 41598_2023_37981_MOESM5_ESM.xlsx-Sheet1-Unnamed_16
Caption: this term was observed in only the presence of cytokines., Pyrimidine metabolism (Supplementary Table **4**)  Supplementary Table 4

Genes (7): BCAT2 CAD NSD2 PANK1 PFKP PGM1 UCK2
Column: 41598_2023_37981_MOESM5_ESM.xlsx-Sheet1-Unnamed_17
Caption: this term was observed in only the presence of cytokines., Pyrimidine metabolism (Supplementary Table **4**)  Supplementary Table 4

Genes (6): CTPS2 DCTPP1 PGK1 PRPS1 SHMT2 SUV39H2
Column: 41598_2023_37981_MOESM5_ESM.xlsx-Sheet1-Unnamed_18
Caption: this term was observed in only the presence of cytokines., Pyrimidine metabolism (Supplementary Table **4**)  Supplementary Table 4

Genes (282): ABCB1 ACE ACP6 ADGRG1 ANGPT1 ATP8B4 AZU1 B3GLCT BAALC BACE1 BAZ1B BBX BCOR BLMH BOLA3 BRCA1 C1QTNF4 CA8 CAMK1D CAMK2G CBX2 CCDC136 CCDC86 CCNB1 CD34 CD79B CDC25A CDC45 CDC7 CDCA7 CDK1 CDKN1C CDT1 CENPK CFH CHEK1 CIZ1 CLC CORO1B COX11 CSGALNACT1 CTSG CTSW CYB561 CYTL1 DBN1 DCAF4 DDAH2 DDX39B DHFR DHTKD1 DLG5 DNMT3B DNTT DOK4 DRC8 DTL DTWD1 DUS4L DUSP15 DYRK4 EAF2 EGFL7 ELANE ERAL1 ERLIN1 EVL FAM120C FAM86B2 FAN1 FARSB FBXO22 FERMT1 FH FHIT FHL1 FNTA GAB1 GIMAP6 GINS2 GMPS GNA11 GNAI1 GNG7 GPALPP1 GPATCH4 GPD1L GPHRA GPT2 GPX7 GTSF1 GUCY1A1 HACD1 HACD3 HAUS2 HGF HIRIP3 HLF HMGA2 HOXB3 HPGD HSPB1 IARS1 IGF2BP1 IGF2BP2 IGFBP2 IGLL1 IL12RB2 IL17D IL5RA INTS7 IPO11 ISYNA1 ITGA4 ITGA9 ITM2C JADE1 JUP KCNQ5 KCTD15 KIF11 LAX1 LMO2 LRATD2 LRP5 LYL1 MAD2L1 MAP4K2 MAP7 MAPK12 MAZ MBLAC2 MCM10 MCM2 MCM3 MCM4 MCM6 METTL5 METTL8 MFAP4 MIX23 MMP28 MND1 MPO MRPL4 MRPS23 MRPS9 MS4A3 MSH2 MTA1 MTHFD1L MYCN MYO18A MYOZ3 NASP NCAPG NEB NEURL1B NFE2 NLE1 NLRC3 NOG NPIPA1 NPR3 NRIP1 NUCB2 NUDT5 OCLN ODF2L OGFOD1 ORC5 OSBPL3 PAWR PHF19 PHGDH PKP4 PLCXD1 PLPP6 PM20D2 PMS1 POLE2 PPAT PREX2 PRG2 PRIM1 PRKACB PRKD2 PRMT5 PROSER2 PRTN3 PSPC1 PSPH PTCD2 PTPN14 PTPN7 QDPR QRSL1 R3HDM1 RAB2A RAB37 RAD51 RAMP1 RASA4 RASSF1 RASSF8 RAVER2 RBFOX2 RBPMS RCSD1 RHEX RMI2 RNF125 RP9 RPL14 RPL37 RPRD2 RPS23 RPUSD3 RRM2 RUSF1 RUVBL1 SCMH1 SETD9 SHANK3 SIAE SKA2 SLC1A4 SLC35F2 SLC43A1 SMAGP SMARCA1 SMARCB1 SMARCE1 SOX4 SPATC1L SPNS2 SPTAN1 SPTBN1 SRM STING1 STK39 STN1 STRBP SUPT3H SVOPL SYNGR1 SYTL1 TCHP TERF2 TFAM THYN1 TIE1 TIMM9 TMEM131L TMEM163 TMEM182 TMEM41A TNFSF4 TOX TP53 TPM2 TRAPPC9 TRIM66 TRIP13 TRO TSPOAP1 TTC9 TTLL12 TXNL1 TYMS UBA5 UCP2 VPREB1 VPREB3 WDR74 XPOT ZBED3 ZFP36L2 ZNF512B ZNF721 ZNF853 ZSWIM9
Column: 41598_2023_37981_MOESM2_ESM.xlsx-Supplementary_Table_1-Unnamed_2
Caption: The microarray analysis revealed a total of **1**  Supplementary Table 1

Genes (189): AARS1 ACVR2B ADGRA2 AKAP12 AKAP8L ALOX12 ANKMY1 ASPHD2 ATG10 ATOSA ATXN7L1 BEX1 BGLAP BIN1 BIN2 C11orf24 C19orf18 C6orf52 CARD8 CARD9 CCDC137 CD300A CD3D CDKL1 CIRBP CKLF CLIP3 COBL COQ9 CORO1A CRIP2 CYGB DAB2IP DCP1B DDX54 DDX55 DENND6B DLK1 DNAAF10 DNAJC2 DNM1 DUSP7 EEF1AKMT1 EEF2KMT EIF4EBP1 EMB EMCN EPB41L5 EPCAM EPHB4 ERI2 ERI3 ESAM FAHD1 FARSA FUT7 GATC GCSAML GGPS1 GNG4 GOLM1 H2AJ HDDC3 HLA-DQA1 HLA-DQB1 HNRNPA2B1 HTRA3 IKBIP INSL3 IPCEF1 IRF5 KCNT2 KDSR KHDRBS1 KMT5A KRR1 KRT18 LARP1 LAT2 LHX6 LIMD2 LIN28B LOX LRRC8C LTA LTB4R LTK LY6G5C MEF2C MN1 MOCS1 MRPL1 MRPL38 MRPL43 MRPL58 MRPS18B MSRB2 MTA3 MYBL1 MYO1D NAPRT NCR3 NDUFA12 NDUFAF4 NHERF1 NKG7 NPIPB12 NPY NR1H3 OR2C3 OXLD1 P4HA2 PALD1 PARP8 PCK2 PDLIM2 PEAR1 PGM2 PHLDA3 PIGZ PIWIL4 PLAC8L1 PLCB1 PLS1 PLVAP POLI PPIL1 PPP3CA PRAM1 PTER PTP4A3 PTPA PUS1 RAB3IP RAD52 RIDA RIMKLB RNASET2 RNF170 RPP25 RSL1D1 SAC3D1 SDHAF3 SERPINI2 SH3BGR SHANK1 SLC4A11 SPOUT1 SSBP3 ST7L STYXL2 TARS1 TBXA2R TGFB1I1 THEM4 THNSL2 THOC3 TIPIN TLCD3A TMA16 TMC6 TMEM200A TMEM35B TMEM39B TOMM40 TRIM71 TSPAN2 TSPAN32 TUBB TUBB2A TUBB4A TUBB4B TUBB6 TUBE1 TUBG1 UBE2V2 UQCC3 USE1 XAB2 XIRP2 ZC3H6 ZDHHC11 ZDHHC24 ZFAND4 ZNF124 ZNF205 ZNF462 ZNF609 ZNF678
Column: 41598_2023_37981_MOESM2_ESM.xlsx-Supplementary_Table_1-Unnamed_5
Caption: The microarray analysis revealed a total of **1**  Supplementary Table 1

Genes (1797): AADAT ABCA2 ABCB10 ABCG1 ABHD10 ABHD14A ABHD14A-ACY1 ABHD14B ABHD17B ABI2 ABLIM1 ABTB3 ACACA ACAD11 ACAP1 ACD ACLY ACOT7 ACP1 ACSF3 ACSM3 ACSS1 ACY3 ADARB1 ADAT2 ADD3 ADGRA3 ADGRG6 ADGRL1 ADH5 ADPRM AEBP1 AFF1 AFF3 AGMAT AGO1 AIF1L AIFM1 AIG1 AK1 AK2 AK3 AKAP7 AKR1C3 AKR7A2 ALDH18A1 ALDH1B1 ALDH5A1 ALDH6A1 ALDH7A1 ALG10B ALG8 ALG9 ALKBH2 ALKBH7 ALS2 AMACR AMOTL1 AMT ANAPC1 ANAPC7 ANGPT2 ANKDD1A ANKMY2 ANKRD16 ANKRD26 ANKRD27 ANKRD28 ANKRD46 ANKS6 ANLN ANXA6 APEX1 APOBEC3A APOBEC3C APOBEC3F APOL3 APOO APPL1 ARHGAP15 ARHGAP23 ARHGAP5 ARHGDIB ARHGEF10 ARHGEF3 ARHGEF6 ARHGEF9 ARID1B ARID5B ARL10 ARL2 ARMCX1 ARMCX4 ARMH1 ASB13 ASB3 ASB9 ASF1A ASPM ATAD1 ATAD2 ATAT1 ATIC ATP2A3 ATP2B4 ATP5F1A ATP5MC2 ATP5MJ ATP6V0A2 ATP6V0E2 ATP8A1 ATP8B2 ATP9A ATPAF1 ATXN7L3B AUH AURKA AVP B3GALNT1 B3GNT2 B4GALT6 B4GAT1 BACH2 BAG1 BAG2 BAHCC1 BANF1 BANK1 BARD1 BBLN BCAS4 BCAT2 BCCIP BCKDHB BCL11A BCL6B BCL7A BCR BCS1L BDH1 BEND4 BEND5 BEND6 BEX2 BEX3 BEX4 BEX5 BICC1 BIRC5 BIVM BLNK BLTP3A BNIP1 BRD3 BRD3OS BRIP1 BRWD1 BSPRY BTN3A3 BTRC BUB1 BUB1B BZW2 C10orf143 C12orf57 C12orf76 C16orf54 C18orf54 C1QBP C1orf52 C21orf91 C2CD2 C2orf68 C3orf70 C4orf46 C5orf34 C5orf63 C6orf136 C8orf33 C8orf88 C9orf43 CACHD1 CAD CALHM6 CALN1 CAND2 CAPRIN1 CARD11 CARMIL2 CASD1 CASP2 CASP6 CASP8AP2 CASTOR2 CAT CBFA2T3 CBX1 CBX5 CCDC125 CCDC134 CCDC138 CCDC14 CCDC169 CCDC171 CCDC28B CCDC34 CCDC51 CCDC6 CCDC85B CCDC88C CCL28 CCNA2 CCNB1IP1 CCNB2 CCND2 CCNE2 CCNG1 CCP110 CCT2 CCT3 CCT8 CD19 CD200 CD24 CD2AP CD320 CD37 CD59 CD72 CD79A CDC20 CDC42 CDC42BPA CDC6 CDCA3 CDCA5 CDCA7L CDH2 CDK2AP1 CDK4 CDK6 CDK8 CDKAL1 CDKN3 CDRT4 CEACAM21 CELF2 CENPF CENPH CENPM CENPN CENPU CENPV CEP131 CEP152 CEP192 CEP290 CEP41 CEP55 CEP57 CEP68 CEP70 CEP72 CEP78 CEP89 CEP95 CEP97 CFAP20 CFAP298 CFAP36 CFAP68 CFAP97 CFDP1 CFL2 CHAF1A CHAF1B CHCHD6 CHD1L CHD3 CHD6 CHD9 CHEK2 CHIC1 CHID1 CHMP4C CHRDL1 CHRM3 CHST11 CHST12 CHTF18 CIBAR1 CIP2A CKAP2 CKAP5 CKS1B CKS2 CLCC1 CLDN10 CLDN12 CLEC11A CLNS1A CLSPN CMBL CMSS1 CNKSR2 CNN3 CNOT10 CNOT6L CNRIP1 CNTRL COA1 COL24A1 COL5A1 COMMD2 COMMD7 COMT COPS3 COQ3 COQ5 COQ8A COX18 COX7B CPA3 CPLANE1 CPSF1 CPSF6 CPT1A CPT1B CPXM1 CRACD CRACR2A CREB3L4 CREBZF CRHBP CRISPLD1 CRYGD CRYZL1 CS CSE1L CSPP1 CSRP2 CST7 CSTF1 CTDSPL2 CTHRC1 CTNNAL1 CTPS1 CTPS2 CUTA CUTC CXADR CYBRD1 CYFIP2 CYLD CYP1A1 CYP2R1 CYP4V2 DAAM1 DACH1 DACT1 DARS1 DCAF17 DCAKD DCK DCLRE1C DCTN5 DCTPP1 DCUN1D4 DCXR DDAH1 DDHD2 DDX1 DDX11 DDX20 DEF6 DENR DEPDC1B DEPDC7 DEPTOR DGCR6L DGKE DGLUCY DHODH DHRS11 DHRS3 DHX15 DHX30 DHX58 DIPK1B DIS3L DKC1 DMAC1 DMAC2 DNAH14 DNAJC10 DNAJC12 DNAJC18 DNAJC21 DNAJC9 DNMT1 DNMT3A DONSON DPH5 DPP10 DPPA4 DPY19L2 DPY19L3 DPY19L4 DROSHA DSCC1 DSG2 DSN1 DST DUSP14 DUT DXO DYM DYNC2I2 DZIP3 E2F5 E2F8 EARS2 EBF4 EBP EBPL ECI2 ECPAS ECSIT EDC4 EEF2K EEIG1 EFHC1 EFHC2 EGFL8 EHBP1 EHHADH EHMT2 EID1 EIF2AK1 EIF2AK4 EIF2B3 EIF2D EIF3H EIF4A2 EIF4B EIF5A ELAC2 ELMO1 ELOVL6 ELP1 ELP2 ELP5 EMG1 EMID1 ENO1 ENPP4 ENSA EPB41L2 EPDR1 EPRS1 EPX ERAP1 ERG ERG28 ERGIC3 ERLIN2 ERMP1 ERP29 ESD ESYT1 ESYT2 ETFRF1 ETV6 EXOSC2 EXOSC5 EXOSC7 EXTL2 EZH2 EZR F2R F2RL1 FADS1 FAF1 FAHD2A FAM117A FAM124B FAM161A FAM162A FAM169A FAM171A1 FAM171B FAM216A FAM228B FAM50B FAM8A1 FANCA FANCD2 FANCE FANCF FANCG FANCI FANCL FANCM FARS2 FASTKD2 FBL FBN1 FBXO4 FBXO5 FCER1A FCRL3 FDFT1 FEN1 FGD5 FHIP2A FIGNL1 FIP1L1 FKBP11 FKBP14 FKBP4 FKBP7 FKTN FLI1 FLT3 FMC1 FN3KRP FNBP1L FNBP4 FOCAD FOXK1 FOXM1 FOXN3 FOXO1 FOXP1 FSCN1 FSTL1 FUBP1 FUNDC1 FUS FUT8 FXN FZD6 GABPB1 GALNT12 GALNT14 GALNT3 GAMT GART GATD3 GATM GBP4 GCAT GCFC2 GCHFR GCN1 GCNT1 GCSH GDF11 GDPD1 GEMIN2 GEMIN8 GEN1 GFI1 GGACT GGCT GIMAP2 GINS1 GINS3 GKAP1 GLCCI1 GLMN GLO1 GMDS GMNN GNB5 GNL1 GNL3 GOLGA6L4 GOLGA8A GOLGA8Q GOLPH3L GOPC GOT2 GPAM GPAT2 GPATCH11 GPI GPM6B GPR146 GPR174 GPR18 GPSM1 GPSM2 GRB10 GRHPR GSE1 GSPT1 GSPT2 GSTCD GTF3A GTF3C3 GTPBP3 GUCY1B1 GUSB GYPC H2AX H2AZ2 H2BC12 H2BC6 HADH HAUS1 HAUS4 HAUS5 HAUS6 HBS1L HDAC1 HDC HDGFL3 HEATR1 HEATR5B HELLS HEMGN HENMT1 HERC1 HERC2 HES4 HFM1 HHEX HINT1 HINT2 HIP1R HLA-DOA HLA-DOB HLTF HMCES HMG20A HMG20B HMGB1 HMGB2 HMGB3 HMGN2 HMGN3 HMMR HNRNPA1 HNRNPA3 HNRNPD HNRNPDL HNRNPH1 HNRNPU HOOK1 HOPX HOXA10 HOXA3 HOXA5 HOXA7 HOXA9 HPDL HPGDS HS6ST1 HSD17B8 HSF2 HSF5 HSH2D HSP90AB1 HSPA8 HSPD1 HSPG2 HTR1F HYI ICA1 ICA1L IDH2 IFITM1 IFT140 IFT22 IFT38 IFT74 IFTAP IGFBP7 IKZF1 IKZF2 IMMP1L IMPDH2 INKA1 INO80B INPP4B INPP5D INTS10 INTS13 INTS2 IPO4 IPO5 IQCB1 IQSEC3 IRAG2 IRAK1BP1 ITGA6 ITGB1BP1 ITM2A IVD JADE3 JAK3 JAM3 JCHAIN JPH1 KANTR KARS1 KAT14 KAT6A KAT7 KATNAL1 KATNB1 KATNBL1 KBTBD11 KBTBD6 KCNH2 KCNMB3 KCTD3 KDM1A KDM3A KDM5B KHDC4 KIAA1549 KIAA1586 KIAA1958 KICS2 KIF14 KIF15 KIF20B KIF21B KIF2A KIF4A KIF9 KIFAP3 KIT KLF1 KLF12 KLHDC1 KLHDC10 KLHDC2 KLHDC4 KLHL13 KLHL23 KLHL3 KMT2A KNL1 KNTC1 KPNA5 KRI1 L3MBTL1 L3MBTL3 LAIR2 LANCL1 LAPTM4B LARS1 LAS1L LCK LDAH LDHA LDHB LDOC1 LEF1 LEPROTL1 LETMD1 LHFPL6 LIG1 LIG3 LMAN1 LMBR1 LMF1 LMNB1 LMO4 LNX2 LPCAT4 LPIN1 LRBA LRP6 LRP8 LRPPRC LRRC23 LRRC34 LRRCC1 LSG1 LSM2 LSM4 LSM5 LSM7 LSM8 LTB LTBP3 LYRM7 LZTS2 MACF1 MACIR MACROD1 MACROD2 MAGED1 MAGED2 MAGED4 MAGEH1 MAN1A1 MAN2A2 MANSC1 MAP1A MAP2K5 MAP4K1 MAP9 MAPK14 MARS2 MAST4 MATK MBNL2 MBNL3 MBOAT2 MBOAT7 MCCC1 MCCC2 MCM5 MCM7 MCM8 MCPH1 MCTS1 MDC1 MDM4 MDN1 ME2 ME3 MECOM MECR MED21 MED23 MED28 MEGF6 MEIS1 MELK MEST METAP1 METAP1D METTL16 METTL17 METTL18 METTL26 METTL2A METTL3 MEX3A MEX3B MEX3C MFNG MGAT3 MGMT MIB1 MICU3 MIF MIPEP MKNK2 MLC1 MLEC MLLT10 MLLT11 MLLT3 MLXIP MMAA MMRN1 MOV10 MPDZ MPHOSPH9 MPI MPL MPPED2 MPRIP MPST MRC2 MRI1 MRPL11 MRPL16 MRPL35 MRPL39 MRPL42 MRPL45 MRPL9 MRPS25 MRPS26 MRPS27 MRS2 MRTFB MS4A1 MS4A2 MSH5 MSH6 MSI2 MSRB3 MSTO1 MTAP MTERF2 MTERF3 MTERF4 MTF2 MTHFD1 MTMR1 MTMR2 MTMR4 MTNAP1 MTR MTRFR MTURN MTX2 MTX3 MUTYH MYB MYBBP1A MYCT1 MYEF2 MYH10 MYH3 MYL6B MYO5C MYOM2 MZB1 MZT2A MZT2B NAA15 NAA25 NAA40 NAALADL1 NAE1 NAP1L1 NAP1L3 NAP1L5 NARF NARS2 NAT10 NAXE NBAS NBDY NBL1 NCAPD2 NCAPD3 NCAPG2 NDC1 NDC80 NDN NDUFA10 NDUFS8 NDUFV1 NEDD1 NEIL2 NEK1 NEMP2 NET1 NFATC2 NFATC3 NFIA NFX1 NGLY1 NGRN NHLRC3 NIPA1 NIPSNAP1 NIPSNAP3B NKAIN2 NKAPD1 NKTR NKX2-3 NME1-NME2 NME4 NME7 NMRAL1 NNT NOB1 NOL11 NOLC1 NOP53 NOP58 NOPCHAP1 NPDC1 NPHP3 NPIPA5 NPIPB15 NPIPB3 NPM1 NPM3 NPRL2 NPW NR2C1 NR2F6 NREP NSD2 NSMCE4A NSUN4 NT5C3B NT5DC1 NT5M NTHL1 NTPCR NUCKS1 NUCLEOLIN NUDT1 NUDT11 NUDT21 NUDT6 NUF2 NUMA1 NUP107 NUP133 NUP205 NUP210 NUP43 NUP88 NUSAP1 NVL NYNRIN OBSL1 OCIAD2 ODC1 ODF2 OFD1 OGT OIP5 OPA1 ORC1 ORC2 OSBPL1A OSBPL9 OSGEPL1 OXCT1 P2RX5 P2RY10 P2RY8 P3H4 PA2G4 PAAF1 PAFAH1B3 PAICS PAIP1 PANK1 PAQR7 PARD6B PARP1 PARP16 PARP2 PARP4 PARPBP PASK PATJ PATZ1 PAX5 PBX1 PBXIP1 PCBD1 PCCB PCLAF PCM1 PCNA PCNT PDCD2L PDCD4 PDE4D PDE9A PDGFD PDIK1L PDPR PDS5B PDXP PEBP1 PEG3 PELP1 PEX1 PEX11B PEX5 PFAS PFKFB2 PFKM PFKP PFN2 PGAP2 PGBD1 PGK1 PGM1 PHB1 PHB2 PHF10 PHF3 PHF6 PHKA1 PIDD1 PIGB PIGC PIGK PIGL PIGM PIGP PIK3C2B PIK3CG PIK3R3 PIP4K2A PIP4K2B PJVK PKD2 PKN1 PKN3 PLA2G12A PLAAT4 PLAG1 PLCB4 PLCG1 PLCL2 PLEKHA5 PLK4 PLOD2 PLRG1 PLSCR4 PMF1 PMPCB PMVK PNN POC5 POGK POGLUT2 POGLUT3 POLA1 POLA2 POLB POLD1 POLD2 POLE POLE3 POLG2 POLH POLQ POLR1A POLR1E POLR1F POLR1H POLR2I POLR2J3 POLR3E POLR3G POLR3K POMT1 PON2 POP5 POU2AF1 PPA1 PPA2 PPIA PPIE PPIH PPIL3 PPM1H PPM1K PPP1R3E PPP2R3B PPT2 PRC1 PRDM16 PRDX2 PRDX6 PRELID2 PRF1 PRIMPOL PRKAB1 PRKAB2 PRKCQ PRKCSH PRKCZ PRKDC PRKRA PRMT1 PRMT6 PROM1 PROSER1 PRPF19 PRPS1 PRPS2 PRR11 PRR5 PRR7 PRRC2B PRSS21 PRSS23 PRTG PRUNE2 PRXL2A PSAT1 PSIP1 PSME4 PSMG4 PTCD3 PTDSS1 PTGES3L-AARSD1 PTK2 PTPMT1 PTPN13 PTPN20 PTPN22 PTPN4 PTPRD PTTG1 PUS7L PXDN PXMP2 PYCR2 PYROXD2 QARS1 QPRT RAB33A RAB39B RAB40B RABGAP1 RACGAP1 RACK1 RAD18 RAD51AP1 RAG1 RALGPS2 RANBP1 RANBP6 RASGRP2 RBBP4 RBM12 RBM4 RBMX RCN2 REG4 RERE RETSAT REXO2 REXO5 RFC1 RFC2 RFC3 RFC4 RFC5 RFLNB RFX3 RFX5 RFX7 RFXAP RGL4 RHOBTB1 RHOBTB3 RIMS3 RIOK2 RLIG1 RMDN1 RMND1 RNASE2 RNASE3 RNASEH2A RNASEH2B RNF144A RNF8 RPA1 RPA3 RPAIN RPL10A RPL15 RPL18A RPL22 RPL3 RPL31 RPL36 RPRD1A RPS15A RPS20 RPS24 RPS29 RPUSD2 RRAS2 RRM1 RRP15 RRP1B RSAD1 RSBN1L RTCB RTN4IP1 RTTN RUNX2 RUVBL2 RWDD2B S100PBP SACK1D SAMD13 SAMM50 SARS2 SATB1 SCAI SCCPDH SCD SCHIP1 SCN3A SCRN1 SDK2 SEL1L3 SELL SEMA4D SEMA6A SEPHS1 SEPSECS SEPTIN11 SEPTIN5 SEPTIN6 SERF1A SERPINB1 SERPINE2 SERPING1 SESN1 SESN3 SET SETBP1 SETD2 SETD6 SETMAR SF3A3 SF3B1 SF3B3 SFPQ SFXN1 SFXN2 SFXN4 SGSM2 SH2D1A SH3YL1 SHCBP1 SHF SHMT2 SIGMAR1 SIKE1 SIN3A SINHCAF SIRT3 SIRT5 SKAP1 SKP2 SLAIN1 SLC15A2 SLC22A16 SLC23A1 SLC24A3 SLC25A15 SLC25A29 SLC25A36 SLC25A38 SLC25A4 SLC27A2 SLC29A2 SLC2A5 SLC35E2B SLC35G2 SLC38A1 SLC38A5 SLC39A14 SLC39A3 SLC41A1 SLC45A3 SLC46A3 SLC48A1 SLC50A1 SLC5A6 SLC7A3 SLC9A7 SLC9B2 SLF1 SMAD1 SMAD5 SMARCA2 SMARCA4 SMARCA5 SMARCAD1 SMARCC1 SMC2 SMC4 SMC6 SMIM24 SMN1 SMYD3 SNCA SNRNP200 SNRNP25 SNRPA SNRPA1 SNRPD1 SNRPD2 SNRPE SNRPN SNU13 SNX20 SNX5 SOCS2 SOHLH2 SORD SORL1 SOX12 SP140L SPATA20 SPATA33 SPATA7 SPC25 SPICE1 SPIN2A SPIN4 SPINK2 SPINT2 SPN SPNS3 SPOCK2 SPTLC2 SRD5A3 SRI SRPK1 SRPK2 SRPRB SRR SRSF7 SRSF8 SSB SSBP2 SSRP1 SSX2IP ST6GALNAC4 ST7 ST8SIA1 STAC STAMBPL1 STAP1 STARD9 STIL STIP1 STK32B STMN1 STMN3 STOML2 STRADB STT3B SUMF2 SUOX SUPT16H SUPV3L1 SUV39H2 SV2A SVIP SYNCRIP SYNGR3 SYNJ2BP SYNRG SYT11 SYTL4 TADA1 TAF1D TAFA2 TAL1 TANC1 TARBP1 TARDBP TASP1 TBC1D16 TBC1D31 TBC1D4 TBL1XR1 TCAF1 TCEA1 TCEA2 TCEAL1 TCEAL8 TCF19 TCF3 TCF4 TCTN3 TDP1 TECR TEF TENT5A TESMIN TESPA1 TEX30 TFDP2 TFR2 TFRC TGFBRAP1 TGIF2 THEM6 THNSL1 THOC1 THOP1 THRB THSD1 THUMPD2 TIA1 TIMCC TIMELESS TIMM21 TK1 TLE5 TM7SF2 TM7SF3 TMC8 TMED3 TMED4 TMED8 TMEM106C TMEM109 TMEM117 TMEM120B TMEM14A TMEM14C TMEM156 TMEM177 TMEM201 TMEM204 TMEM220 TMEM231 TMEM237 TMEM245 TMEM263 TMEM44 TMEM63A TMEM64 TMEM97 TMOD4 TMPO TMSB15B TMTC4 TNFRSF13C TNFRSF21 TNRC18 TNRC6C TOMM20 TOMM70 TOP1MT TOP2A TP53BP1 TP53INP1 TPD52 TPX2 TRAF4 TRAF5 TRANK1 TRAP1 TRAPPC1 TRAPPC6A TRAT1 TRIM24 TRIM32 TRIM45 TRIM59 TRIM61 TRIM68 TRIP6 TRMT11 TRRAP TRUB1 TRUB2 TSEN15 TSEN2 TSEN54 TSLIG3A TSLIG3B TSPAN13 TSPYL5 TTBK2 TTC19 TTC27 TTC3 TTC5 TTI1 TTK TTLL1 TTLL5 TUBGCP4 TUBGCP5 TUSC1 TUT4 TXK TXLNG TXNDC5 TXNRD3 U2SURP UBE2C UBE2T UBFD1 UBN2 UCHL1 UCK2 UHRF2 UMPS UNC119B UNG UPF3A UQCC2 UQCC6 UQCRC2 UROS USP11 USP13 USP20 USP24 USP30 USP37 USP39 USP47 USP49 USP51 USP53 USP54 USP9Y UTP20 UTP4 UTS2 VAMP1 VAMP5 VAMP8 VANGL1 VANGL2 VAPB VASH2 VAV3 VGLL4 VPS13A VRK1 VWCE WASF1 WDCP WDFY2 WDR19 WDR27 WDR33 WDR36 WDR54 WDR59 WDR75 WDR76 WEE1 WFDC1 WRN WWOX XPNPEP1 XPNPEP3 XPO4 XPO5 XPO7 XTBD1 XXYLT1 YAE1 YEATS4 YPEL1 ZAP70 ZBED8 ZBTB16 ZBTB35 ZBTB44 ZBTB8A ZC3H12D ZC3H8 ZC4H2 ZCCHC18 ZDBF2 ZDHHC21 ZDHHC23 ZEB1 ZFP3 ZFP30 ZFP57 ZFP62 ZFP82 ZFP90 ZGRF1 ZKSCAN3 ZKSCAN4 ZKSCAN7 ZKSCAN8 ZMAT1 ZMYM2 ZMYM3 ZMYM4 ZMYND8 ZNF10 ZNF101 ZNF107 ZNF112 ZNF121 ZNF135 ZNF138 ZNF141 ZNF146 ZNF16 ZNF165 ZNF177 ZNF184 ZNF195 ZNF197 ZNF22 ZNF227 ZNF232 ZNF248 ZNF253 ZNF254 ZNF256 ZNF260 ZNF266 ZNF275 ZNF280C ZNF285 ZNF286A ZNF292 ZNF3 ZNF302 ZNF32 ZNF320 ZNF329 ZNF337 ZNF33A ZNF33B ZNF362 ZNF367 ZNF395 ZNF398 ZNF415 ZNF416 ZNF418 ZNF420 ZNF426 ZNF429 ZNF43 ZNF431 ZNF436 ZNF439 ZNF443 ZNF445 ZNF451 ZNF493 ZNF496 ZNF507 ZNF510 ZNF512 ZNF514 ZNF521 ZNF529 ZNF544 ZNF550 ZNF554 ZNF558 ZNF569 ZNF571 ZNF572 ZNF573 ZNF585B ZNF600 ZNF606 ZNF610 ZNF618 ZNF621 ZNF627 ZNF652 ZNF662 ZNF667 ZNF671 ZNF675 ZNF680 ZNF682 ZNF70 ZNF704 ZNF708 ZNF711 ZNF717 ZNF738 ZNF747 ZNF763 ZNF768 ZNF789 ZNF792 ZNF813 ZNF814 ZNF823 ZNF827 ZNF829 ZNF83 ZNF839 ZNF84 ZNF85 ZNF875 ZNF880 ZNF91 ZNF93 ZNHIT6 ZNRF1 ZRANB2 ZRANB3 ZSCAN12 ZSCAN16 ZSCAN18 ZSCAN2 ZSCAN30 ZSCAN31 ZSCAN9 ZSWIM7 ZWILCH ZWINT
Column: 41598_2023_37981_MOESM2_ESM.xlsx-Supplementary_Table_1-Unnamed_8
Caption: The microarray analysis revealed a total of **1**  Supplementary Table 1

Paper: PMC10319889 (part 1 of 2)
